Source: Rummagene, which extracts columns of genes from supplementary tables. Genes are given as human symbols even where the study used another organism, and not in the table's order.

Genes (10): PKIG, PPP1R1B, PPP1R3C, PRKACA, PRKACB, PRKACG, PRKAR1A, PRKAR1B, PRKAR2A, PRKAR2B
Column: v1.xml-Table_1-Symbol

Paper: PMC2787631
